Paper: PMC12144994
Gene lists read by software from the paper's tables and supplementary files (Rummagene). Names were converted to human gene symbols, whatever the organism studied; row order is not kept.

Column: mmc1.pdf-1-Protein_names
Genes (19): CPSF1, DDX23, DDX3X, DHX15, HSP90AB1, LRRC59, LUC7L3, LYAR, NID1, PABPC1, PUF60, RBM25, SCRIB, SRSF1, STING1, SUB1, VARS1, WDHD1, YLPM1
